Paper: PMC13744942 (part 2 of 2)
Source: Rummagene, which extracts columns of genes from supplementary tables. Genes are given as human symbols even where the study used another organism, and not in the table's order.

Column: CPR-9999-e70297-s001.xlsx-Table_7-Unnamed_1
Genes (834): A2M AADACL3 ABCB1 ABCC2 ABCD3 ABHD6 ABI3 ACADM ACTC1 ACTRT3 ADAM12 ADAM19 ADAM28 ADAMTS17 ADAMTS9 ADGRA2 ADGRL2 ADORA1 AGBL1 AGL AGMAT AK4 AKAP3 AKR1C3 ALCAM ALDH1A2 ALG6 ALPK2 AMER3 AMH AMIGO2 AMOTL1 ANK2 ANKEF1 ANKMY1 ANKRD28 ANKRD31 ANKRD33B ANKRD55 ANKRD63 ANO2 ANOS1 ANTXR1 AOC1 AP4S1 APCDD1 APCDD1L APLNR ARHGAP10 ARHGAP18 ARHGAP22 ARHGAP28 ARHGAP31 ARHGAP39 ARID5B ARNT2 ARX ASPM ASPNAT ASTN1 ATG10 ATL1 ATP1A4 ATP9A ATR ATRIP B3GALT1 B3GALT9 B4GALT6 BCHE BICC1 BKGD BMERB1 BMPER BOD1L1 BPHL BRCA2 BRD3OS BRINP1 BSND BTBD9 BTLA BTRC C14orf132 C1QTNF1 C1QTNF2 C1orf167 C1orf226 C21orf58 C3orf62 C6orf132 CA12 CA9 CABP7 CACHD1 CACNG8 CALCR CALHM5 CAPN3 CAPN9 CARMIL1 CARNMT1 CCBE1 CCDC110 CCDC142 CCDC149 CCDC180 CCDC191 CCKBR CCM2L CCR3 CCT6B CD163 CD3E CD83 CDH2 CDH7 CDH9 CDK14 CDKN2B CDKN3 CENPB CEP19 CEP41 CER1 CERK CFAP100 CFAP44 CHAC2 CHAF1A CHGA CHMP6 CHST13 CHST15 CHST3 CILP2 CIMIP5 CLCN1 CLDN16 CLYBL CMKLR1 CNTNAP5 COL13A1 COL18A1 COL20A1 COL25A1 COL3A1 COL5A1 COL6A3 COL8A2 COLEC12 COLGALT2 COLQ CPNE5 CSE1L CSPG5 CSRP1 CST1 CTIF CTNNA3 CUBN CUX2 CX3CL1 CXCL3 CYB5D2 CYGB CYP26A1 CYP2E1 CYP2U1 CYP7B1 CYSRT1 CYYR1 DAAM2 DAB1 DARS2 DCAF10 DCBLD2 DCST1 DENND4A DEPDC5 DGCR2 DGKI DHFR2 DISC1 DKK3 DNAAF10 DNAAF8 DNAH6 DNAH7 DNAJB12 DNAJC11 DNAJC6 DOK3 DOK6 DPF1 DPP6 DPYSL5 DRAXIN DRC9 DSCAM DZIP3 EBF1 EBF2 EBF3 ECE1 EDARADD EDEM3 EEF2KMT EGFR EGLN3 EHD3 ELAC1 ELAVL2 ELMOD1 ELOVL2 ENC1 ENOX1 EPDR1 EPHA2 EPHA3 EPHB1 EPN3 ERBB4 ERC1 ERMAP ESR2 ETV1 ETV5 ETV6 EXO5 EXOC3L1 FAM111B FAM149A FAM162B FAM167A FAM184A FAM78B FAM81A FAM89A FAT3 FBRSL1 FBXL7 FBXO10 FBXO15 FBXW8 FCRL5 FGF1 FGF14 FHOD3 FJX1 FKBP7 FLG FLRT2 FLT1 FLT3 FMN2 FOXD3 FOXN4 FOXP2 FOXP3 FRAT1 FRK FRMD5 FRMPD4 FSIP2 FYN FZD10 FZD8 GABRP GALNT10 GALNT18 GATD3 GBX2 GDPGP1 GEN1 GFPT2 GGPS1 GLI1 GLI2 GLI4 GLIPR1L2 GLYATL1 GNAZ GNB3 GNG2 GOLGA6B GPATCH8 GPR3 GPRIN1 GPRIN2 GREB1L GREM2 GRIN2B GRK5 GSAP GULP1 H3C6 HAND1 HAPLN1 HAS2 HELQ HES2 HEY1 HFM1 HGSNAT HIPK2 HIRA HOXA13 HPS6 HRH2 HS2ST1 HS3ST3A1 HS6ST1 IDO1 IFT22 IFT88 IGF2R IGFBP7 IGSF10 IKBIP IL2RB IMPA2 INHA INHBC INKA1 INKA2 INPP4B INSM1 INTS5 IPCEF1 IRF3 ITGA1 ITGA11 ITGA9 ITGAV ITIH5 ITPRID1 JMJD4 JPH1 JPH2 KANK4 KAZN KCNAB3 KCNB2 KCNC3 KCNG1 KCNJ10 KCNK13 KCNQ3 KCNS1 KDM4D KDM8 KIAA0040 KIAA0753 KIAA1217 KICS2 KIF24 KIRREL1 KLF15 KLHDC7A KLHL29 KRCC1 L1TD1 LAMA3 LAMA4 LANCL2 LCMT2 LEFTY2 LGALS9 LGI2 LGR5 LIMCH1 LIME1 LIPT2 LIX1 LOC102723996 LOC102724200 LOXL1 LRGUK LRR1 LRRC4C LRRC55 LRRN1 LRRN2 LYPD6 LZTS1 MACROH2A1 MAGEB6 MAGI1 MAGI2 MAML3 MAN1C1 MAP10 MAP2 MAU2 MBOAT7 MEGF8 MEIS1 MEIS2 METAP1D METTL1 METTL23 MGAT5 MINAR1 MKKS MLLT1 MLLT3 MLXIP MOB3A MOB3C MRM1 MROH8 MSANTD2 MSGN1 MSRB3 MT1E MT1G MT1H MT2A MTCL1 MTCL2 MTG1 MYH15 MYH3 MYL4 MYLK MYMX MYO3B MYOCD NAV1 NCAM2 NCAN NCLN NCOA5 NDOR1 NDUFS1 NECTIN1 NEK8 NFIA NIPAL1 NIPAL2 NKD1 NLRP4 NME5 NOP9 NOTCH2 NPBWR1 NPIPB5 NR5A2 NRCAM NRGN NRP2 NSUN2 NTS NUBP1 NUDT6 NUTM1 NUTM2D NUTM2F NYNRIN OLFML2B OPN3 OR5AU1 OSBPL3 OSBPL5 P2RX3 P2RY6 PALM2AKAP2 PAQR8 PARD6G PBX1 PCDH1 PDE3B PDE4D PDGFRA PDGFRB PDYN PDZRN3 PELI3 PFAS PFKFB1 PGBD5 PHACTR2 PHLDA1 PHLDB2 PIERCE1 PINX1 PIP5K1C PIPOX PITX2 PIWIL3 PKD2 PKIG PKP2 PLA2G7 PLD1 PLEKHA6 PLEKHO1 PLPPR4 PLSCR4 PLXNA2 PLXNA4 PMEPA1 POFUT1 POGLUT1 POLR1A POLR3B POLR3H POU3F1 POU4F1 PPARGC1A PPP1R17 PPP2R2B PPP2R3A PPP3CA PRDM1 PREX2 PRF1 PRIMPOL PRKACB PRMT6 PROB1 PRPH2 PRRT3 PRSS23 PRSS53 PRTFDC1 PRTG PSD4 PSKH1 PSME2 PSTPIP2 PTPRZ1 PYGO1 QSER1 RAB31 RAB36 RAB42 RAPGEFL1 RARB RASD2 RASL11B RASSF10 RB1 RBBP8 RCAN1 RERGL RGL1 RGS5 RGS9BP RHBDL3 RHBG RHOBTB2 RIBC2 RIC8B RIN2 RIOX2 RIPK1 RIPOR2 RNF207 RNF32 ROBO2 ROR1 RPRML RPS6KA2 RSPH3 RTEL1 RTKN2 RTL6 RTN4IP1 RUNX3 RUVBL1 RWDD2B SACK1E SACK1H SACS SALL1 SAMD13 SAMD4A SAP30L SAXO1 SCLT1 SCN1A SCN3A SCN5A SDAD1 SEC14L4 SEMA3A SEMA3C SEMA3G SEMA5A SEPTIN3 SERPINA5 SERPINB5 SETBP1 SFXN2 SGPP2 SH2D4A SH3D19 SH3PXD2B SHC3 SHISA7 SHROOM3 SHROOM4 SIGLEC10 SIRT4 SKA3 SKI SLAIN1 SLC18A3 SLC1A1 SLC1A2 SLC1A3 SLC1A4 SLC25A10 SLC25A18 SLC25A28 SLC25A34 SLC26A7 SLC30A2 SLC35C1 SLC37A1 SLC38A10 SLC38A9 SLC45A1 SLC47A2 SLC6A1 SLC7A2 SLC8A1 SLC9A8 SLCO2A1 SLCO4C1 SLFN12 SLFN5 SLPI SLX4 SMN2 SMPDL3B SMYD2 SNTB2 SNX1 SOCS3 SOX2 SOX21 SPACA4 SPATA13 SPATA2L SPATS2L SPDL1 SPHK2 SPIRE1 SPN SPOCK3 SPON1 SPRED3 SPRY2 SPRY4 SRD5A3 SRSF3 SSTR2 ST3GAL2 ST6GAL2 ST6GALNAC3 STAB2 STAC STARD13 STEAP3 STK11 STK33 STOX1 STS SUGP1 SULT1C2 SUSD5 SV2C SVIL SYK SYN2 SYNPO SYNPO2 SYT9 SYTL2 SYTL5 TAFA3 TAFA4 TAGLN TANGO6 TASOR TBC1D16 TBX10 TBXAS1 TBXT TCF4 TCF7 TDRD15 TECPR2 TECTA TEKTIP1 TENM2 TENM4 TEX15 TF TFAP2A TFAP2C TGM2 TGS1 THBS1 THBS2 THEM4 THPO THRB THSD7A THY1 TIGIT TIMMDC1 TIMP4 TLL2 TLR4 TMEM132B TMEM132C TMEM132D TMEM150C TMEM170B TMEM229B TMEM232 TMPRSS3 TNC TNFRSF19 TNFRSF8 TNIK TOE1 TPSG1 TRAM2 TRDMT1 TREML1 TREML2 TRIL TRIM22 TRNP1 TRPA1 TRPC4 TRPV4 TSPAN5 TTPAL TYSND1 UBXN10 UHRF1 UMODL1 UNC5B UNC5D USH2A USP13 USP44 UTP20 VIPR1 VPS37B VSNL1 VWA5B2 WASF1 WNK4 WNT5A WNT8A WSCD1 XKR7 XRCC2 XXYLT1 YJEFN3 ZBED3 ZC3H10 ZC3H4 ZCCHC14 ZDHHC14 ZEB2 ZFHX2 ZFP3 ZIC2 ZIC5 ZNF124 ZNF132 ZNF189 ZNF208 ZNF221 ZNF235 ZNF239 ZNF253 ZNF268 ZNF287 ZNF324 ZNF324B ZNF33B ZNF347 ZNF396 ZNF41 ZNF416 ZNF425 ZNF439 ZNF441 ZNF45 ZNF454 ZNF48 ZNF480 ZNF485 ZNF534 ZNF544 ZNF594 ZNF596 ZNF610 ZNF611 ZNF613 ZNF616 ZNF629 ZNF658 ZNF66 ZNF662 ZNF69 ZNF704 ZNF717 ZNF729 ZNF737 ZNF747 ZNF75A ZNF770 ZNF778 ZNF786 ZNF79 ZNF799 ZNF81 ZNF860 ZNF862 ZNF879 ZNF93 ZNF99 ZSCAN5A ZSWIM5

Column: CPR-9999-e70297-s001.xlsx-Table_10-Supplementary_Table_10_DEG_in_e4cl_day18_WT_vs_e4cl_day18_BCL2_OE_Related_to_fig_S3E
Genes (1223): AADACL3 AAMDC ABCB1 ABCB4 ABCC9 ABCD2 ABHD12B ABHD15 ABLIM3 ACOT1 ACSBG1 ACSS2 ACTL8 ACVRL1 ADAD2 ADAM29 ADGRB3 ADGRD1 ADGRG5 ADPRHL1 ADRA2A ADRB2 AGBL1 AGMO AHNAK AICDA AIRE AK7 AKR1C2 AKT3 ALDH1A2 ALDOC ALK ALLC ALOX5 ALPG ALPP AMBN AMOT AMOTL2 AMZ1 ANG ANKRD31 ANKRD33 ANKRD34B ANKRD36C ANKRD37 ANKRD44 ANKRD53 ANKRD7 ANOS1 ANP32E ANXA1 ANXA6 AOC1 AOC3 AOX1 APBA1 APBB1IP APELA APOB APOD APOL6 AQP3 ARC ARG1 ARHGAP20 ARHGAP36 ARHGDIB ARHGEF37 ARL4D ASB18 ASIC3 ASIC4 ASNS ATF3 ATF5 ATG9B ATOH1 ATOSA ATP12A ATP1A2 ATP1A4 ATP6V0D2 ATP6V1E2 ATP8B1 B4GALNT2 BAHCC1 BAIAP2 BARHL2 BBC3 BCHE BCL2 BECN2 BEND2 BEST1 BFSP2 BGN BHLHE23 BHLHE40 BHLHE41 BIN2 BMP2 BMP6 BNIP5 BRDT BTBD18 BTBD7 BTG2 BTN1A1 BTN3A1 C11orf65 C1QL4 C1QTNF6 C1R C1S C2orf78 C9orf85 CA12 CA3 CA9 CABYR CACNG6 CADM3 CALB1 CALCA CALCR CALHM3 CALHM5 CAMK1G CAPN6 CASP10 CAT CATSPERT CAVIN2 CBLN3 CBX4 CCDC110 CCDC121 CCDC154 CCDC184 CCDC60 CCL26 CCNA1 CCNE2 CCR3 CCR4 CD164L2 CD24 CD300A CD300LB CD300LG CD36 CD6 CD69 CD79A CDH10 CDH13 CDH5 CDH6 CDH9 CDHR1 CDK2AP1 CDKL2 CDKN1A CDKN2A CDKN2B CDKN2D CEACAM20 CEBPD CEP112 CER1 CES1 CES3 CFAP221 CFAP263 CFAP300 CFAP45 CFAP47 CFAP70 CFAP96 CFAP97D1 CGA CGB7 CGREF1 CHAT CHGA CHODL CHP2 CHRM2 CHRNA6 CHRNB4 CHST13 CHST9 CILP CIMAP1B CIMAP2 CIMIP2C CIMIP5 CITED4 CKMT1B CLEC2L CLEC3A CLEC4C CLTRN CMKLR1 CNNM4 CNR1 CNTF CNTNAP5 COL12A1 COL18A1 COL22A1 COL3A1 COLEC11 COLEC12 COMT COX4I2 COXFA4L2 CPA2 CPED1 CPHXL CRABP1 CRACDL CREB5 CRH CRIPTO3 CRTAC1 CRYBB1 CRYM CSDC2 CSF1R CSMD3 CT45A1 CT45A10 CTAG1B CTNNA3 CUBN CWH43 CXCL1 CXCL14 CXCL5 CXorf49 CXorf49B CYFIP1 CYP1A1 CYP1B1 CYP26B1 CYP2S1 CYP4F2 CYYR1 DACT3 DCAF12L2 DCAF4L1 DCAF8L2 DCDC2 DDIT3 DDIT4 DDN DDX4 DDX43 DDX60 DDX60L DEPP1 DERA DHRS2 DHX58 DIO3 DLEC1 DLL4 DLX2 DLX3 DMBX1 DMRT1 DMRT2 DMRT3 DMRTB1 DMRTC2 DNAAF1 DNAAF8 DNAH12 DNAH17 DNAH3 DNAH6 DNAI1 DNAI2 DNAJA4 DOCK1 DOCK3 DOK4 DOK6 DOK7 DPEP2 DPEP3 DPPA3 DQX1 DRC10 DRC5 DRD5 DRGX DSC1 DSG3 DUOXA1 DUXA DUXB EBI3 EBLN1 EBLN2 EEF1E1 EFCAB13 EFHB EFNA1 EFNB1 EGLN1 EGR1 EGR3 EHBP1L1 ELAVL2 ELMO1 ELOVL3 ELP5 EMILIN1 EN1 EN2 ENDOD1 ENDOG ENPP6 ENTPD8 EOMES EPHA3 EPHB3 ERBB4 ERFE ERICH5 ERN1 ERN2 ERVFC1 ESAM ESX1 ETV5 ETV7 EVX2 EXD1 EZHIP FABP7 FAIM2 FAM124B FAM151A FAM153A FAM178B FAM228B FAM241A FAM43A FAM43B FAS FBLIM1 FBN1 FBN3 FBP2 FBXL8 FBXO16 FBXO32 FBXO43 FBXW10 FCRLB FER1L5 FEZF1 FGF19 FGF4 FGF8 FGF9 FGFBP3 FHAD1 FIBIN FILIP1 FILIP1L FLYWCH2 FN1 FN3KRP FOLH1 FOSB FOSL2 FOXA1 FOXA2 FOXC1 FOXD1 FOXD3 FOXE1 FOXF1 FOXF2 FOXG1 FOXI1 FOXJ1 FOXL2NB FOXN3 FOXN4 FOXP2 FOXQ1 FRAT1 FRG2B FRG2C FRK FRMPD4 FTCD FXYD4 GABRP GAD2 GAL GALNT5 GAP43 GARIN1A GATA3 GATA5 GATA6 GBP2 GBP4 GBX1 GCK GCNA GCNT4 GDF15 GDF7 GDPD1 GEM GFI1 GIPR GJA3 GJD2 GLB1L3 GLIPR2 GLIS3 GNG11 GNLY GNMT GOLGA6D GOLGA8K GPM6A GPR141 GPR155 GPR26 GPR35 GPR45 GPR50 GPRC5A GREB1L GRIA1 GRIN2A GRIP2 GRM1 GSTA3 H1-0 H1-4 H1-5 H2AB1 H2AC11 H2AC20 H2AC8 H2BC11 H2BC12 H2BC15 H2BC18 H2BC21 H2BC4 H2BC8 H3-7 H3C2 H3Y1 H3Y2 H4C12 H4C15 H4C8 H6PD HAND1 HAP1 HAS1 HBM HBP1 HES1 HEY1 HHLA1 HIC1 HMCN1 HMGCLL1 HOOK1 HOPX HOXA1 HOXA13 HOXB1 HOXB13 HOXB2 HOXB7 HOXB9 HOXC10 HOXC11 HOXC13 HOXC4 HOXC6 HOXD11 HOXD13 HOXD8 HOXD9 HPCAL4 HPDL HRH3 HRK HS1BP3 HS3ST2 HSD17B11 HSD17B14 HSD17B4 HSF4 HSPA2 HTR1A HTRA3 HYAL1 HYAL4 HYKK ICAM3 ID2 IDO1 IER5 IER5L IFI16 IFI35 IFI6 IFIH1 IFIT1 IFIT2 IFIT3 IFITM2 IFITM3 IGFBP2 IGFBP5 IGFBP6 IHO1 IKZF3 IL10RA IL13RA2 IL16 IL18R1 IL1R1 IL21R ILDR2 IMPDH1 INHBA INHBC INSIG1 INSM1 INSM2 INSRR IPCEF1 IRF4 IRF8 IRGM IRX3 IRX5 IRX6 ISG20 ISL2 ISLR2 ITGA8 ITGAM ITGB1BP2 ITGB2 ITGB3 ITIH3 ITPRID1 IVNS1ABP JADE1 JAZF1 JHY JPH2 JUN JUNB KALRN KANK4 KBTBD12 KBTBD13 KCNA5 KCNB2 KCNC1 KCNF1 KCNJ5 KCNK10 KCNK15 KCNK17 KCNS2 KCTD18 KCTD19 KDR KHK KIAA0319 KIAA1210 KIF19 KLC3 KLF18 KLF2 KLHL13 KLHL34 KLHL35 KLHL38 KLHL40 KLHL6 KLK15 KLK4 KRT16 KRT17 KRT6A KRTAP19-8 L1TD1 LAMA3 LBX2 LDHB LEP LGALS7 LGI1 LGI3 LGSN LHX2 LHX9 LIN28A LINGO3 LIPG LIPH LMTK1 LMX1B LRATD1 LRFN5 LRP2 LRRC10 LRRC23 LRRC31 LRRC32 LRRC36 LRRC37A3 LRRC73 LRRC8B LRRC9 LRRN1 LSMEM1 LTF LTK LVRN LYL1 LYNX1 LYPD4 LYST LZTS1 M1AP MADCAM1 MAF MAFB MAGEA2 MAGEA8 MAGEA9 MAGEA9B MAGEC1 MAGIX MAJIN MAML2 MAMLD1 MAP1LC3A MAP3K20 MAP6 MAT1A MATK MATN1 MBNL3 MED12 MEIS1 MEP1A MESP1 MGARP MGP MID2 MLF1 MLN MNX1 MOV10L1 MPO MR1 MS4A12 MSX1 MTMR8 MUC15 MUC16 MXRA7 MYCBPAP MYCT1 MYH7 MYL3 MYL4 MYO15B MYO18B MYOD1 NANOS1 NDRG1 NDST1 NDST4 NDUFS1 NECTIN4 NEDD9 NEK11 NEURL4 NEXMIF NGB NIPAL1 NKD2 NKX1-2 NKX3-2 NKX6-1 NLGN3 NLRC4 NLRP11 NLRP14 NLRP2B NME8 NMRAL1 NMUR1 NOL3 NOL4 NOP9 NOS2 NOXA1 NPAP1 NPBWR1 NPC1 NPTX1 NR1H4 NR2E1 NR2F1 NR4A1 NR4A2 NR4A3 NRG2 NRIP2 NRP1 NRP2 NRXN1 NT5C1A NTF3 NTF4 NTRK1 NTSR2 NUAK1 NUDT18 NUDT19 NUTM2F NXF2 NXPH4 OAS1 OAS3 OASL ODAD4 OLAH OSR2 OTOF OTOP2 OTOP3 OTUD6A OXT P2RX6 P2RY6 P2RY8 P4HA2 P4HA3 PABIR3 PABPC1L2B PABPC5 PAGE4 PARP16 PARP4 PASD1 PAX1 PAX2 PAX7 PAX9 PCDH11Y PCDH15 PCDH17 PCDH18 PCDH7 PCDH8 PCDH9 PCK2 PCP4L1 PCSK1N PDE1C PDE9A PDGFA PDGFRB PDK4 PDPN PDZRN3 PEAR1 PEG3 PER2 PGF PGPEP1L PGR PHF1 PHF24 PHLDA1 PHOSPHO1 PHOX2A PHYHIP PIH1D2 PIK3C2G PIK3IP1 PINX1 PITPNM2 PITX1 PITX2 PITX3 PKD2L1 PKDCC PKHD1L1 PLA2G2A PLAC1 PLAGL1 PLB1 PLCL1 PLD6 PLEK2 PLPPR4 PLXNA2 PNMA6E PNMA8B POF1B POLD4 POMC POTEC POU3F2 POU3F3 POU4F1 POU4F2 PPBP PPEF1 PPIL6 PPM1N PPP1R1C PPP1R3A PPP1R3C PRAMEF19 PRCD PRDM10 PRICKLE1 PRKCE PRPH PRR19 PRR20G PRR23A PRR23E PRR5L PRSS21 PRSS3 PRSS35 PRSS41 PRTG PSD2 PTF1A PTGDR PTGER2 PTGFR PTH2R PTK2B PTPRH PTPRR PTPRZ1 PTX3 PUF60 PWWP3B PYGO1 RAB11FIP5 RAD9B RAI1 RAI14 RASD1 RASGEF1C RASGRF1 RASL11A RASL11B RBM24 RBM44 RBMXL2 RBMXL3 RBP1 RBPMS2 RCSD1 RDH12 REDIC1 REM1 REM2 RERGL RFLNB RFPL2 RFPL3 RFPL4A RFPL4B RGPD1 RGPD5 RGS8 RHCG RHOB RHOC RHOXF1 RIBC1 RIMBP3 RIPPLY3 RIT2 RNASEL RNF103 RNF125 RNF128 RNF17 RNF212B RNF223 ROPN1 ROPN1B ROPN1L RPA4 RPL3L RPS10 RRAD RSPH9 RSPO2 RTL5 RTL9 RTP3 RYBP S100A1 S100A14 S100A16 S100A2 S100A6 S100P SAMD9 SARM1 SAXO2 SCART1 SCD5 SCEL SCGB2A1 SCGB2B2 SCIN SCN11A SCN1A SCN2B SCN4B SCN7A SCTR SCX SDSL SEC14L6 SELENOP SEMA3C SEMA3F SEMG1 SEPHS1 SERPINE1 SFRP1 SFRP2 SFRP4 SFXN2 SGCG SGCZ SH2D4B SH2D5 SHH SHISA2 SHOX2 SIAE SIDT1 SIGLECL1 SIX1 SIX2 SIX3 SIX4 SLC12A3 SLC16A14 SLC16A6 SLC17A9 SLC18A3 SLC1A4 SLC28A1 SLC2A12 SLC2A5 SLC30A2 SLC30A4 SLC30A8 SLC34A2 SLC36A2 SLC37A2 SLC4A1 SLC5A7 SLC5A9 SLC60A1 SLC6A12 SLC6A13 SLC6A16 SLC6A2 SLC6A3 SLCO4A1 SLFN12L SLFN5 SLIT2 SMAD9 SMC1B SMIM3 SMPD3 SOCS3 SOX17 SOX3 SP6 SPACA9 SPAG1 SPAG4 SPAG6 SPDYC SPESP1 SPHK1 SPINK1 SPMAP2L SPMIP9 SPOCD1 SPP1 SPRY2 SPRY4 SPTBN4 SRL SSTR1 STAT4 STEAP4 STMN4 STRA8 STX11 SULT1C4 SUPT20HL2 SV2B SVOP SYBU SYCP2 SYCP3 SYNC SYNE3 SYNGAP1 SYNM SYT12 SYT9 SYTL4 TAC1 TAF7L TAFA3 TAL1 TAS1R1 TBC1D9 TBX1 TBX15 TBX18 TBX21 TBX4 TCEAL5 TCEAL7 TCF15 TCHH TCL1A TCP11 TDRD15 TEKT2 TENM1 TEX11 TEX13C TEX13D TEX14 TEX19 TFAP2E TFEC TFF3 TGFBR2 TGM7 THNSL2 THSD1 TIMP3 TIMP4 TINF2 TKTL1 TKTL2 TLE6 TLR6 TLX1 TM4SF18 TMC5 TMEFF2 TMEM130 TMEM139 TMEM14C TMEM154 TMEM169 TMEM176B TMEM184A TMEM255A TMEM266 TMEM71 TMEM86A TMOD1 TMPRSS13 TMT1A TNFAIP6 TNFRSF10B TNFRSF19 TNFRSF21 TNFRSF8 TNFRSF9 TNS3 TOM1L2 TP63 TPH2 TPPP TPPP3 TPRX1 TPSB2 TPTE2 TRABD2B TRADD TRH TRIM17 TRIM29 TRIM43B TRIM55 TRIM60 TRIM7 TRIM75 TRPA1 TRPV3 TSC22D3 TSPYL2 TSPYL5 TTBK1 TTC24 TTLL6 TUBA3C TUBA3D TUBA3E TWIST1 TXNIP TXNRD2 TYMP UBE2J1 UCP1 UHRF1 ULBP1 ULBP2 ULK2 UNC80 UPK1A UPK2 USH1G USH2A USP17L2 USP26 USP44 UST UTS2B UTS2R VASH1 VCX2 VCX3A VCX3B VDR VPS37D VRTN VSIG2 VSIR VSNL1 VSTM4 VWA3B VWA5A WBP1 WDR31 WDR49 WNK4 WNT1 WNT11 WNT16 WNT6 WNT8A WSCD2 XG XIRP2 XKR9 XPNPEP2 YPEL1 YPEL2 ZBTB16 ZBTB3 ZCCHC12 ZCCHC18 ZCWPW1 ZEB2 ZFHX4 ZIC1 ZIC4 ZNF208 ZNF396 ZNF474 ZNF492 ZNF560 ZNF600 ZNF682 ZNF69 ZNF705D ZNF705G ZNF717 ZNF723 ZNF727 ZNF729 ZNF750 ZNF843 ZNF878 ZNF90 ZNF98 ZSCAN4 ZSCAN5B

Column: CPR-9999-e70297-s001.xlsx-Table_10-Unnamed_6
Genes (1232): AADACL3 AAMDC ABCB1 ABCB4 ABCC9 ABCD2 ABHD12B ABHD15 ABLIM3 ACOT1 ACSBG1 ACSS2 ACTL8 ACVRL1 ADAD2 ADAM29 ADGRB3 ADGRD1 ADGRG5 ADPRHL1 ADRA2A ADRB2 AGBL1 AGMO AHNAK AICDA AIRE AK7 AKR1C2 AKT3 ALDH1A2 ALDOC ALK ALLC ALOX5 ALPG ALPP AMBN AMOT AMOTL2 AMZ1 ANG ANKRD31 ANKRD33 ANKRD34B ANKRD36C ANKRD37 ANKRD44 ANKRD53 ANKRD7 ANOS1 ANP32E ANXA1 ANXA6 AOC1 AOC3 AOX1 APBA1 APBB1IP APELA APOB APOD APOL6 AQP3 ARC ARG1 ARHGAP20 ARHGAP36 ARHGDIB ARHGEF37 ARL4D ASB18 ASIC3 ASIC4 ASNS ATF3 ATF5 ATG9B ATOH1 ATOSA ATP12A ATP1A2 ATP1A4 ATP6V0D2 ATP6V1E2 ATP8B1 B4GALNT2 BAHCC1 BAIAP2 BARHL2 BBC3 BCHE BCL2 BECN2 BEND2 BEST1 BFSP2 BGN BHLHE23 BHLHE40 BHLHE41 BIN2 BMP2 BMP6 BNIP5 BRDT BTBD18 BTBD7 BTG2 BTN1A1 BTN3A1 C11orf65 C1QL4 C1QTNF6 C1R C1S C2orf78 C9orf85 CA12 CA3 CA9 CABYR CACNG6 CADM3 CALB1 CALCA CALCR CALHM3 CALHM5 CAMK1G CAPN6 CASP10 CAT CATSPERT CAVIN2 CBLN3 CBX4 CCDC110 CCDC121 CCDC154 CCDC184 CCDC60 CCL26 CCNA1 CCNE2 CCR3 CCR4 CD164L2 CD24 CD300A CD300LB CD300LG CD36 CD6 CD69 CD79A CDH10 CDH13 CDH5 CDH6 CDH9 CDHR1 CDK2AP1 CDKL2 CDKN1A CDKN2A CDKN2B CDKN2D CEACAM20 CEBPD CEP112 CER1 CES1 CES3 CFAP221 CFAP263 CFAP300 CFAP45 CFAP47 CFAP70 CFAP96 CFAP97D1 CGA CGB7 CGREF1 CHAT CHGA CHODL CHP2 CHRM2 CHRNA6 CHRNB4 CHST13 CHST9 CILP CIMAP1B CIMAP2 CIMIP2C CIMIP5 CITED4 CKMT1B CLEC2L CLEC3A CLEC4C CLTRN CMKLR1 CNNM4 CNR1 CNTF CNTNAP5 COL12A1 COL18A1 COL22A1 COL3A1 COLEC11 COLEC12 COMT COX4I2 COXFA4L2 CPA2 CPED1 CPHXL CRABP1 CRACDL CREB5 CRH CRIPTO3 CRTAC1 CRYBB1 CRYM CSDC2 CSF1R CSMD3 CT45A1 CT45A10 CTAG1B CTNNA3 CUBN CWH43 CXCL1 CXCL14 CXCL5 CXorf49 CXorf49B CYFIP1 CYP1A1 CYP1B1 CYP26B1 CYP2S1 CYP4F2 CYYR1 DACT3 DCAF12L2 DCAF4L1 DCAF8L2 DCDC2 DDIT3 DDIT4 DDN DDX4 DDX43 DDX60 DDX60L DEPP1 DERA DHRS2 DHX58 DIO3 DLEC1 DLL4 DLX2 DLX3 DMBX1 DMRT1 DMRT2 DMRT3 DMRTB1 DMRTC2 DNAAF1 DNAAF8 DNAH12 DNAH17 DNAH3 DNAH6 DNAI1 DNAI2 DNAJA4 DOCK1 DOCK3 DOK4 DOK6 DOK7 DPEP2 DPEP3 DPPA3 DQX1 DRC10 DRC5 DRD5 DRGX DSC1 DSG3 DUOXA1 DUXA DUXB EBI3 EBLN1 EBLN2 EEF1E1 EFCAB13 EFHB EFNA1 EFNB1 EGLN1 EGR1 EGR3 EHBP1L1 ELAVL2 ELMO1 ELOVL3 ELP5 EMILIN1 EN1 EN2 ENDOD1 ENDOG ENPP6 ENTPD8 EOMES EPHA3 EPHB3 ERBB4 ERFE ERICH5 ERN1 ERN2 ERVFC1 ESAM ESX1 ETV5 ETV7 EVX2 EXD1 EZHIP FABP7 FAIM2 FAM124B FAM151A FAM153A FAM178B FAM228B FAM241A FAM43A FAM43B FAS FBLIM1 FBN1 FBN3 FBP2 FBXL8 FBXO16 FBXO32 FBXO43 FBXW10 FCRLB FER1L5 FEZF1 FGF19 FGF4 FGF8 FGF9 FGFBP3 FHAD1 FIBIN FILIP1 FILIP1L FLYWCH2 FN1 FN3KRP FOLH1 FOSB FOSL2 FOXA1 FOXA2 FOXC1 FOXD1 FOXD3 FOXE1 FOXF1 FOXF2 FOXG1 FOXI1 FOXJ1 FOXL2NB FOXN3 FOXN4 FOXP2 FOXQ1 FRAT1 FRG2B FRG2C FRK FRMPD4 FTCD FXYD4 GABRP GAD2 GAL GALNT5 GAP43 GARIN1A GATA3 GATA5 GATA6 GBP2 GBP4 GBX1 GCK GCNA GCNT4 GDF15 GDF7 GDPD1 GEM GFI1 GIPR GJA3 GJD2 GLB1L3 GLIPR2 GLIS3 GNG11 GNLY GNMT GOLGA6D GOLGA8K GPM6A GPR141 GPR155 GPR26 GPR35 GPR45 GPR50 GPRC5A GREB1L GRIA1 GRIN2A GRIP2 GRM1 GSTA3 H1-0 H1-4 H1-5 H2AB1 H2AC11 H2AC20 H2AC8 H2BC11 H2BC12 H2BC15 H2BC18 H2BC21 H2BC4 H2BC8 H3-7 H3C2 H3Y1 H3Y2 H4C12 H4C15 H4C8 H6PD HAND1 HAP1 HAS1 HBM HBP1 HES1 HEY1 HHLA1 HIC1 HMCN1 HMGCLL1 HOOK1 HOPX HOXA1 HOXA13 HOXB1 HOXB13 HOXB2 HOXB7 HOXB9 HOXC10 HOXC11 HOXC13 HOXC4 HOXC6 HOXD11 HOXD13 HOXD8 HOXD9 HPCAL4 HPDL HRH3 HRK HS1BP3 HS3ST2 HSD17B11 HSD17B14 HSD17B4 HSF4 HSPA2 HTR1A HTRA3 HYAL1 HYAL4 HYKK ICAM3 ID2 IDO1 IER5 IER5L IFI16 IFI35 IFI6 IFIH1 IFIT1 IFIT2 IFIT3 IFITM2 IFITM3 IGFBP2 IGFBP5 IGFBP6 IHO1 IKZF3 IL10RA IL13RA2 IL16 IL18R1 IL1R1 IL21R ILDR2 IMPDH1 INHBA INHBC INSIG1 INSM1 INSM2 INSRR IPCEF1 IRF4 IRF8 IRGM IRX3 IRX5 IRX6 ISG20 ISL2 ISLR2 ITGA8 ITGAM ITGB1BP2 ITGB2 ITGB3 ITIH3 ITPRID1 IVNS1ABP JADE1 JAZF1 JHY JPH2 JUN JUNB KALRN KANK4 KBTBD12 KBTBD13 KCNA5 KCNB2 KCNC1 KCNF1 KCNJ5 KCNK10 KCNK15 KCNK17 KCNS2 KCTD18 KCTD19 KDR KHK KIAA0319 KIAA1210 KIF19 KLC3 KLF18 KLF2 KLHL13 KLHL34 KLHL35 KLHL38 KLHL40 KLHL6 KLK15 KLK4 KRT16 KRT17 KRT6A KRTAP19-8 L1TD1 LAMA3 LBX2 LDHB LEP LGALS7 LGI1 LGI3 LGSN LHX2 LHX9 LIN28A LINGO3 LIPG LIPH LMTK1 LMX1B LRATD1 LRFN5 LRP2 LRRC10 LRRC23 LRRC31 LRRC32 LRRC36 LRRC37A3 LRRC73 LRRC8B LRRC9 LRRN1 LSMEM1 LTF LTK LVRN LYL1 LYNX1 LYPD4 LYST LZTS1 M1AP MADCAM1 MAF MAFB MAGEA2 MAGEA8 MAGEA9 MAGEA9B MAGEC1 MAGIX MAJIN MAML2 MAMLD1 MAP1LC3A MAP3K20 MAP6 MAT1A MATK MATN1 MBNL3 MED12 MEIS1 MEP1A MESP1 MGARP MGP MID2 MLF1 MLN MNX1 MOV10L1 MPO MR1 MS4A12 MSX1 MT-ATP6 MT-ATP8 MT-CO2 MT-CO3 MT-CYB MT-ND3 MT-ND4 MT-ND4L MTMR8 MUC15 MUC16 MXRA7 MYCBPAP MYCT1 MYH16 MYH7 MYL3 MYL4 MYO15B MYO18B MYOD1 NANOS1 NDRG1 NDST1 NDST4 NDUFS1 NECTIN4 NEDD9 NEK11 NEURL4 NEXMIF NGB NIPAL1 NKD2 NKX1-2 NKX3-2 NKX6-1 NLGN3 NLRC4 NLRP11 NLRP14 NLRP2B NME8 NMRAL1 NMUR1 NOL3 NOL4 NOP9 NOS2 NOXA1 NPAP1 NPBWR1 NPC1 NPTX1 NR1H4 NR2E1 NR2F1 NR4A1 NR4A2 NR4A3 NRG2 NRIP2 NRP1 NRP2 NRXN1 NT5C1A NTF3 NTF4 NTRK1 NTSR2 NUAK1 NUDT18 NUDT19 NUTM2F NXF2 NXPH4 OAS1 OAS3 OASL ODAD4 OLAH OSR2 OTOF OTOP2 OTOP3 OTUD6A OXT P2RX6 P2RY6 P2RY8 P4HA2 P4HA3 PABIR3 PABPC1L2B PABPC5 PAGE4 PARP16 PARP4 PASD1 PAX1 PAX2 PAX7 PAX9 PCDH11Y PCDH15 PCDH17 PCDH18 PCDH7 PCDH8 PCDH9 PCK2 PCP4L1 PCSK1N PDE1C PDE9A PDGFA PDGFRB PDK4 PDPN PDZRN3 PEAR1 PEG3 PER2 PGF PGPEP1L PGR PHF1 PHF24 PHLDA1 PHOSPHO1 PHOX2A PHYHIP PIH1D2 PIK3C2G PIK3IP1 PINX1 PITPNM2 PITX1 PITX2 PITX3 PKD2L1 PKDCC PKHD1L1 PLA2G2A PLAC1 PLAGL1 PLB1 PLCL1 PLD6 PLEK2 PLPPR4 PLXNA2 PNMA6E PNMA8B POF1B POLD4 POMC POTEC POU3F2 POU3F3 POU4F1 POU4F2 PPBP PPEF1 PPIL6 PPM1N PPP1R1C PPP1R3A PPP1R3C PRAMEF19 PRCD PRDM10 PRICKLE1 PRKCE PRPH PRR19 PRR20G PRR23A PRR23E PRR5L PRSS21 PRSS3 PRSS35 PRSS41 PRTG PSD2 PTF1A PTGDR PTGER2 PTGFR PTH2R PTK2B PTPRH PTPRR PTPRZ1 PTX3 PUF60 PWWP3B PYGO1 RAB11FIP5 RAD9B RAI1 RAI14 RASD1 RASGEF1C RASGRF1 RASL11A RASL11B RBM24 RBM44 RBMXL2 RBMXL3 RBP1 RBPMS2 RCSD1 RDH12 REDIC1 REM1 REM2 RERGL RFLNB RFPL2 RFPL3 RFPL4A RFPL4B RGPD1 RGPD5 RGS8 RHCG RHOB RHOC RHOXF1 RIBC1 RIMBP3 RIPPLY3 RIT2 RNASEL RNF103 RNF125 RNF128 RNF17 RNF212B RNF223 ROPN1 ROPN1B ROPN1L RPA4 RPL3L RPS10 RRAD RSPH9 RSPO2 RTL5 RTL9 RTP3 RYBP S100A1 S100A14 S100A16 S100A2 S100A6 S100P SAMD9 SARM1 SAXO2 SCART1 SCD5 SCEL SCGB2A1 SCGB2B2 SCIN SCN11A SCN1A SCN2B SCN4B SCN7A SCTR SCX SDSL SEC14L6 SELENOP SEMA3C SEMA3F SEMG1 SEPHS1 SERPINE1 SFRP1 SFRP2 SFRP4 SFXN2 SGCG SGCZ SH2D4B SH2D5 SHH SHISA2 SHOX2 SIAE SIDT1 SIGLECL1 SIX1 SIX2 SIX3 SIX4 SLC12A3 SLC16A14 SLC16A6 SLC17A9 SLC18A3 SLC1A4 SLC28A1 SLC2A12 SLC2A5 SLC30A2 SLC30A4 SLC30A8 SLC34A2 SLC36A2 SLC37A2 SLC4A1 SLC5A7 SLC5A9 SLC60A1 SLC6A12 SLC6A13 SLC6A16 SLC6A2 SLC6A3 SLCO4A1 SLFN12L SLFN5 SLIT2 SMAD9 SMC1B SMIM3 SMPD3 SOCS3 SOX17 SOX3 SP6 SPACA9 SPAG1 SPAG4 SPAG6 SPDYC SPESP1 SPHK1 SPINK1 SPMAP2L SPMIP9 SPOCD1 SPP1 SPRY2 SPRY4 SPTBN4 SRL SSTR1 STAT4 STEAP4 STMN4 STRA8 STX11 SULT1C4 SUPT20HL2 SV2B SVOP SYBU SYCP2 SYCP3 SYNC SYNE3 SYNGAP1 SYNM SYT12 SYT9 SYTL4 TAC1 TAF7L TAFA3 TAL1 TAS1R1 TBC1D9 TBX1 TBX15 TBX18 TBX21 TBX4 TCEAL5 TCEAL7 TCF15 TCHH TCL1A TCP11 TDRD15 TEKT2 TENM1 TEX11 TEX13C TEX13D TEX14 TEX19 TFAP2E TFEC TFF3 TGFBR2 TGM7 THNSL2 THSD1 TIMP3 TIMP4 TINF2 TKTL1 TKTL2 TLE6 TLR6 TLX1 TM4SF18 TMC5 TMEFF2 TMEM130 TMEM139 TMEM14C TMEM154 TMEM169 TMEM176B TMEM184A TMEM255A TMEM266 TMEM71 TMEM86A TMOD1 TMPRSS13 TMT1A TNFAIP6 TNFRSF10B TNFRSF19 TNFRSF21 TNFRSF8 TNFRSF9 TNS3 TOM1L2 TP63 TPH2 TPPP TPPP3 TPRX1 TPSB2 TPTE2 TRABD2B TRADD TRH TRIM17 TRIM29 TRIM43B TRIM55 TRIM60 TRIM7 TRIM75 TRPA1 TRPV3 TSC22D3 TSPYL2 TSPYL5 TTBK1 TTC24 TTLL6 TUBA3C TUBA3D TUBA3E TWIST1 TXNIP TXNRD2 TYMP UBE2J1 UCP1 UHRF1 ULBP1 ULBP2 ULK2 UNC80 UPK1A UPK2 USH1G USH2A USP17L2 USP26 USP44 UST UTS2B UTS2R VASH1 VCX2 VCX3A VCX3B VDR VPS37D VRTN VSIG2 VSIR VSNL1 VSTM4 VWA3B VWA5A WBP1 WDR31 WDR49 WNK4 WNT1 WNT11 WNT16 WNT6 WNT8A WSCD2 XG XIRP2 XKR9 XPNPEP2 YPEL1 YPEL2 ZBTB16 ZBTB3 ZCCHC12 ZCCHC18 ZCWPW1 ZEB2 ZFHX4 ZIC1 ZIC4 ZNF208 ZNF396 ZNF474 ZNF492 ZNF560 ZNF600 ZNF682 ZNF69 ZNF705D ZNF705G ZNF717 ZNF723 ZNF727 ZNF729 ZNF750 ZNF843 ZNF878 ZNF90 ZNF98 ZSCAN4 ZSCAN5B

Column: CPR-9999-e70297-s001.xlsx-Table_12-Supplementary_Table_12_Venn_gene_lists_Related_to_fig_S3F
Genes (1046): AAMDC ABCB1 ABCB4 ABCC9 ABCD2 ABHD15 ABLIM3 ACOT1 ACSBG1 ACSS2 ACTL8 ACVRL1 ADAD2 ADAM29 ADGRB3 ADGRD1 ADGRG5 ADPRHL1 ADRA2A ADRB2 AGBL1 AGMO AHNAK AICDA AIRE AK7 AKR1C2 AKT3 ALDH1A2 ALDOC ALK ALLC ALOX5 ALPG ALPP AMBN AMOT AMZ1 ANG ANKRD31 ANKRD33 ANKRD34B ANKRD36C ANKRD37 ANKRD44 ANKRD53 ANKRD7 ANXA1 AOC1 AOC3 AOX1 APBA1 APBB1IP APELA APOB APOD APOL6 AQP3 ARC ARHGAP20 ARHGAP36 ARHGDIB ARHGEF37 ARL4D ASB18 ASIC3 ASIC4 ASNS ATF3 ATF5 ATG9B ATOSA ATP12A ATP6V0D2 ATP6V1E2 ATP8B1 B4GALNT2 BAHCC1 BAIAP2 BARHL2 BBC3 BCHE BCL2 BECN2 BEND2 BEST1 BGN BHLHE40 BHLHE41 BIN2 BMP2 BMP6 BNIP5 BRDT BTBD18 BTG2 BTN1A1 BTN3A1 C11orf65 C1QL4 C1QTNF6 C1R C1S C2orf78 C9orf85 CA12 CA3 CA9 CABYR CACNG6 CADM3 CALCA CALCR CALHM3 CALHM5 CAMK1G CAPN6 CASP10 CAT CATSPERT CAVIN2 CBLN3 CBX4 CCDC110 CCDC121 CCDC154 CCDC184 CCDC60 CCNA1 CCNE2 CCR4 CD164L2 CD300A CD300LB CD300LG CD6 CD69 CD79A CDH10 CDH5 CDH6 CDH9 CDHR1 CDKL2 CDKN1A CDKN2A CDKN2B CDKN2D CEACAM20 CEBPD CEP112 CER1 CES1 CES3 CFAP221 CFAP263 CFAP300 CFAP45 CFAP47 CFAP70 CFAP96 CFAP97D1 CGA CGB7 CGREF1 CHAT CHGA CHP2 CHRM2 CHRNA6 CHRNB4 CILP CIMAP1B CIMIP2C CIMIP5 CITED4 CLEC2L CLEC3A CLEC4C CLTRN CNNM4 CNR1 CNTNAP5 COL12A1 COL22A1 COLEC11 COLEC12 COMT COX4I2 COXFA4L2 CPA2 CPED1 CPHXL CRABP1 CRACDL CREB5 CRH CRTAC1 CRYM CSDC2 CSF1R CSMD3 CT45A1 CT45A10 CTAG1B CUBN CWH43 CXCL1 CXCL14 CXCL5 CXorf49 CXorf49B CYP1A1 CYP1B1 CYP26B1 CYP4F2 DACT3 DCAF12L2 DCAF4L1 DCAF8L2 DCDC2 DDIT3 DDIT4 DDN DDX4 DDX43 DDX60 DDX60L DEPP1 DERA DHRS2 DHX58 DIO3 DLL4 DLX2 DLX3 DMBX1 DMRT1 DMRT2 DMRT3 DMRTB1 DMRTC2 DNAAF1 DNAAF8 DNAH12 DNAH17 DNAH3 DNAH6 DNAI1 DNAI2 DNAJA4 DOK4 DOK6 DPEP2 DPEP3 DQX1 DRC10 DRC5 DRD5 DRGX DSC1 DSG3 DUOXA1 DUXA DUXB EBLN1 EFCAB13 EFHB EFNA1 EFNB1 EGLN1 EGR1 EGR3 EHBP1L1 ELMO1 ELOVL3 ELP5 EMILIN1 EN1 EN2 ENDOD1 ENDOG ENPP6 ENTPD8 EOMES EPHA3 EPHB3 ERBB4 ERFE ERICH5 ERN1 ERN2 ERVFC1 ESAM ESX1 ETV7 EVX2 EXD1 EZHIP FABP7 FAIM2 FAM151A FAM153A FAM178B FAM228B FAM241A FAM43A FAM43B FAS FBN1 FBP2 FBXL8 FBXO16 FBXO32 FBXO43 FBXW10 FCRLB FER1L5 FEZF1 FGF9 FGFBP3 FHAD1 FIBIN FILIP1 FILIP1L FLYWCH2 FN1 FN3KRP FOLH1 FOSB FOSL2 FOXA1 FOXA2 FOXC1 FOXD1 FOXE1 FOXF1 FOXF2 FOXG1 FOXI1 FOXJ1 FOXL2NB FOXN4 FOXP2 FOXQ1 FRAT1 FRG2B FRG2C FRK FTCD FXYD4 GALNT5 GARIN1A GATA3 GATA6 GBP2 GBP4 GBX1 GCK GCNA GCNT4 GDF15 GDF7 GDPD1 GEM GFI1 GIPR GJA3 GJD2 GLIPR2 GLIS3 GNG11 GNLY GNMT GOLGA6D GOLGA8K GPR141 GPR155 GPR26 GPR35 GPR45 GPR50 GPRC5A GREB1L GRIN2A GRM1 GSTA3 H1-0 H1-4 H1-5 H2AB1 H2AC11 H2AC8 H2BC11 H2BC12 H2BC15 H2BC18 H2BC21 H2BC4 H2BC8 H3-7 H3C2 H3Y1 H3Y2 H4C12 H4C15 H4C8 H6PD HAND1 HAP1 HAS1 HBM HES1 HEY1 HIC1 HMGCLL1 HOPX HOXA1 HOXA13 HOXB13 HOXB7 HOXB9 HOXC10 HOXC11 HOXC13 HOXC4 HOXC6 HOXD11 HOXD13 HOXD8 HOXD9 HPCAL4 HRK HS1BP3 HS3ST2 HSD17B11 HSD17B14 HSF4 HSPA2 HTR1A HTRA3 HYAL1 HYAL4 HYKK ID2 IER5 IER5L IFI16 IFI35 IFI6 IFIH1 IFIT1 IFIT2 IFIT3 IGFBP2 IGFBP5 IGFBP6 IHO1 IKZF3 IL10RA IL13RA2 IL16 IL18R1 IL1R1 IL21R ILDR2 IMPDH1 INHBC INSIG1 INSM2 INSRR IPCEF1 IRF4 IRF8 IRGM IRX3 IRX5 IRX6 ISG20 ISL2 ISLR2 ITGA8 ITGAM ITGB2 ITGB3 ITIH3 JHY JPH2 JUN JUNB KALRN KANK4 KBTBD12 KBTBD13 KCNA5 KCNB2 KCNC1 KCNF1 KCNJ5 KCNK10 KCNK15 KCNK17 KCNS2 KCTD18 KCTD19 KHK KIAA0319 KIAA1210 KIF19 KLC3 KLF18 KLF2 KLHL13 KLHL34 KLHL35 KLHL38 KLHL40 KLHL6 KLK15 KLK4 KRT16 KRT17 KRT6A KRTAP19-8 LAMA3 LBX2 LEP LGALS7 LGI1 LGI3 LGSN LHX2 LHX9 LINGO3 LIPG LIPH LMTK1 LMX1B LRATD1 LRP2 LRRC23 LRRC31 LRRC32 LRRC36 LRRC37A3 LRRC73 LRRC9 LTF LTK LVRN LYL1 LYNX1 LYPD4 LYST LZTS1 M1AP MADCAM1 MAF MAFB MAGEA2 MAGEA8 MAGEA9 MAGEA9B MAGIX MAJIN MAMLD1 MAP1LC3A MAP3K20 MAP6 MAT1A MATN1 MBNL3 MED12 MEIS1 MEP1A MESP1 MGARP MID2 MLF1 MLN MNX1 MOV10L1 MPO MR1 MSX1 MTMR8 MUC15 MUC16 MXRA7 MYCBPAP MYH16 MYH7 MYL3 MYL4 MYO15B MYO18B MYOD1 NANOS1 NDRG1 NDST4 NDUFS1 NECTIN4 NEDD9 NEK11 NEXMIF NGB NKD2 NKX3-2 NKX6-1 NLGN3 NLRC4 NLRP11 NLRP14 NLRP2B NME8 NMRAL1 NMUR1 NOL3 NOL4 NOS2 NOXA1 NPAP1 NPBWR1 NPC1 NPTX1 NR1H4 NR2E1 NR2F1 NR4A1 NR4A2 NR4A3 NRG2 NRP1 NRP2 NRXN1 NT5C1A NTF3 NTF4 NTRK1 NTSR2 NUDT18 NUDT19 NUTM2F NXF2 NXPH4 OAS1 OAS3 OASL ODAD4 OLAH OSR2 OTOF OTOP2 OTOP3 OTUD6A OXT P2RX6 P2RY6 P2RY8 P4HA2 P4HA3 PABIR3 PABPC1L2B PABPC5 PAGE4 PARP16 PARP4 PASD1 PAX1 PAX2 PAX7 PAX9 PCDH11Y PCDH17 PCDH7 PCDH8 PCDH9 PCK2 PCP4L1 PCSK1N PDE1C PDGFRB PDK4 PDZRN3 PEAR1 PEG3 PER2 PGF PGPEP1L PGR PHF1 PHF24 PHOSPHO1 PHOX2A PHYHIP PIH1D2 PIK3C2G PIK3IP1 PINX1 PITX1 PITX2 PITX3 PKD2L1 PKDCC PKHD1L1 PLA2G2A PLAC1 PLAGL1 PLB1 PLCL1 PLD6 PLEK2 PLPPR4 PLXNA2 PNMA6E PNMA8B POF1B POLD4 POMC POTEC POU3F2 POU3F3 POU4F1 POU4F2 PPBP PPEF1 PPIL6 PPM1N PPP1R1C PPP1R3A PPP1R3C PRAMEF19 PRCD PRKCE PRPH PRR19 PRR20G PRR23A PRR23E PRR5L PRSS21 PRSS3 PRSS35 PRSS41 PRTG PSD2 PTF1A PTGDR PTGER2 PTGFR PTH2R PTK2B PTPRH PTPRR PTX3 PWWP3B PYGO1 RAB11FIP5 RAD9B RAI1 RASD1 RASGEF1C RASGRF1 RASL11A RBM24 RBM44 RBMXL2 RBMXL3 RCSD1 RDH12 REDIC1 REM1 REM2 RFPL2 RFPL3 RFPL4A RFPL4B RGPD1 RGPD5 RGS8 RHCG RHOB RHOC RHOXF1 RIBC1 RIMBP3 RIPPLY3 RNASEL RNF103 RNF128 RNF17 RNF212B RNF223 ROPN1 ROPN1B ROPN1L RPA4 RPL3L RRAD RSPH9 RSPO2 RTL5 RTL9 S100A1 S100A14 S100A16 S100A2 S100A6 S100P SAMD9 SARM1 SAXO2 SCART1 SCEL SCGB2A1 SCGB2B2 SCIN SCN11A SCN1A SCN2B SCN4B SCN7A SCTR SCX SDSL SEC14L6 SELENOP SEMA3C SERPINE1 SFRP1 SFRP4 SGCG SGCZ SH2D4B SHH SHISA2 SHOX2 SIAE SIDT1 SIGLECL1 SIX1 SIX2 SIX3 SLC12A3 SLC16A14 SLC16A6 SLC18A3 SLC1A4 SLC28A1 SLC2A12 SLC2A5 SLC30A2 SLC30A4 SLC30A8 SLC34A2 SLC36A2 SLC37A2 SLC4A1 SLC5A7 SLC60A1 SLC6A12 SLC6A13 SLC6A16 SLC6A2 SLC6A3 SLFN12L SLFN5 SLIT2 SMAD9 SMC1B SMPD3 SOCS3 SOX17 SOX3 SP6 SPACA9 SPAG1 SPAG4 SPAG6 SPDYC SPESP1 SPHK1 SPINK1 SPMAP2L SPMIP9 SPOCD1 SPP1 SPTBN4 SRL SSTR1 STAT4 STEAP4 STMN4 STRA8 STX11 SULT1C4 SUPT20HL2 SV2B SVOP SYBU SYCP2 SYCP3 SYNC SYNE3 SYNM SYT12 SYT9 SYTL4 TAC1 TAF7L TAFA3 TAL1 TAS1R1 TBC1D9 TBX1 TBX15 TBX18 TBX21 TBX4 TCEAL5 TCEAL7 TCF15 TCHH TCL1A TCP11 TDRD15 TEKT2 TENM1 TEX11 TEX13C TEX13D TEX14 TEX19 TFAP2E TFEC TFF3 THNSL2 THSD1 TIMP3 TKTL1 TKTL2 TLE6 TLR6 TLX1 TM4SF18 TMEFF2 TMEM130 TMEM139 TMEM14C TMEM154 TMEM169 TMEM176B TMEM255A TMEM71 TMEM86A TMOD1 TMPRSS13 TNFAIP6 TNFRSF10B TNFRSF19 TNFRSF9 TOM1L2 TP63 TPH2 TPPP TPPP3 TPRX1 TPSB2 TPTE2 TRADD TRH TRIM17 TRIM29 TRIM43B TRIM55 TRIM60 TRIM7 TRIM75 TRPA1 TSC22D3 TSPYL2 TSPYL5 TTBK1 TTC24 TTLL6 TUBA3C TUBA3D TUBA3E TWIST1 TXNIP TXNRD2 TYMP UBE2J1 UCP1 ULBP1 ULBP2 ULK2 UNC80 UPK1A UPK2 USH1G USP17L2 USP26 UTS2B UTS2R VASH1 VCX2 VCX3A VCX3B VDR VPS37D VSIG2 VSIR VSTM4 VWA3B VWA5A WBP1 WDR31 WDR49 WNK4 WNT1 WNT11 WNT16 WNT6 WSCD2 XG XIRP2 XKR9 XPNPEP2 YPEL1 YPEL2 ZBTB16 ZCCHC12 ZCCHC18 ZCWPW1 ZEB2 ZFHX4 ZIC1 ZIC4 ZNF396 ZNF474 ZNF705D ZNF750 ZNF843 ZSCAN4 ZSCAN5B

Column: CPR-9999-e70297-s001.xlsx-Table_12-Unnamed_1
Genes (186): AADACL3 ABHD12B AMOTL2 ANOS1 ANP32E ANXA6 ARG1 ATOH1 ATP1A2 ATP1A4 BFSP2 BHLHE23 BTBD7 CALB1 CCL26 CCR3 CD24 CD36 CDH13 CDK2AP1 CHODL CHST13 CHST9 CIMAP2 CKMT1B CMKLR1 CNTF COL18A1 COL3A1 CRIPTO3 CRYBB1 CTNNA3 CYFIP1 CYP2S1 CYYR1 DLEC1 DOCK1 DOCK3 DOK7 DPPA3 EBI3 EBLN2 EEF1E1 ELAVL2 ETV5 FAM124B FBLIM1 FBN3 FGF19 FGF4 FGF8 FOXD3 FOXN3 FRMPD4 GABRP GAD2 GAL GAP43 GATA5 GLB1L3 GPM6A GRIA1 GRIP2 H2AC20 HBP1 HHLA1 HMCN1 HOOK1 HOXB1 HOXB2 HPDL HRH3 HSD17B4 ICAM3 IDO1 IFITM2 IFITM3 INHBA INSM1 ITGB1BP2 ITPRID1 IVNS1ABP JADE1 JAZF1 KDR L1TD1 LDHB LIN28A LRFN5 LRRC10 LRRC8B LRRN1 LSMEM1 MAGEC1 MAML2 MATK MGP MS4A12 MT-ATP6 MT-ATP8 MT-CO2 MT-CO3 MT-CYB MT-ND3 MT-ND4 MT-ND4L MYCT1 NDST1 NEURL4 NIPAL1 NKX1-2 NOP9 NRIP2 NUAK1 PCDH15 PCDH18 PDE9A PDGFA PDPN PHLDA1 PITPNM2 PRDM10 PRICKLE1 PTPRZ1 PUF60 RAI14 RASL11B RBP1 RBPMS2 RERGL RFLNB RIT2 RNF125 RPS10 RTP3 RYBP SCD5 SEMA3F SEMG1 SEPHS1 SFRP2 SFXN2 SH2D5 SIX4 SLC17A9 SLC5A9 SLCO4A1 SMIM3 SPRY2 SPRY4 SYNGAP1 TGFBR2 TGM7 TIMP4 TINF2 TMC5 TMEM184A TMEM266 TMT1A TNFRSF21 TNFRSF8 TNS3 TRABD2B TRPV3 UHRF1 USH2A USP44 UST VRTN VSNL1 WNT8A ZBTB3 ZNF208 ZNF492 ZNF560 ZNF600 ZNF682 ZNF69 ZNF705G ZNF717 ZNF723 ZNF727 ZNF729 ZNF878 ZNF90 ZNF98
